Paper: PMC9960735
Source: Rummagene, which extracts columns of genes from supplementary tables. Genes are given as human symbols even where the study used another organism, and not in the table's order.

Column: jir-16-747.nxml--Gene
Caption: FUT1 and POFUT2 were found to be independent prognostic factors of patients with COAD (**Table 3**)  Cox Regression Analysis of Thirteen FUTs and Six Immune Cells in COADB_cellCD8_TcellCD4_TcellMacrophageNeutrophilDendriticFUT1FUT2FUT3FUT4FUT5FUT6FUT7FUT8FUT9FUT10FUT11POFUT1POFUT2
Genes (22): POFUT2, KDM5A, XRCC4, SREBF1, BHLHE40, FUT1, NFYB, FUT9, FUT5, POLE3, POFUT4, HCFC1, FUT6, FUT2, YY1, FUT8, ETV6, TAF1, POFUT3, POFUT1, FUT4, RAD21

Column: jir-16-747.nxml--TFs
Genes (20): PPARG, SREBF1, KLF16, CREB1, BDP1, BCLAF1, ELK4, POLR2A, SMARCA4, E2F1, ATF6, FOXK1, E2F6, HDAC2, ZBTB33, SUPT20H, TAF7, RAD21, CHD2, ATF3

Column: jir-16-747.nxml--Unnamed_2
Genes (16): HDAC2, E2F3, ELF1, SREBF2, TFDP1, EHF, TBL1XR1, RXRA, EGR1, KDM5B, BCLAF1, SMARCA4, GABPA, MAZ, HCFC1, YY1

Column: jir-16-747.nxml--Unnamed_3
Genes (18): KLF5, XRCC4, BDP1, YY1, E2F2, ELK1, IRF9, MYC, ETV5, STAT1, IRF7, ETV3, ELF1, HDAC2, SREBF1, ELF3, ZBTB33, ELK4

Column: jir-16-747.nxml--Unnamed_4
Genes (13): KDM5A, ZBTB33, SUPT20H, XRCC4, EHF, POLE3, KLF4, CTCF, ETV3, ELK3, ELF3, NELFE, EZH2

Column: jir-16-747.nxml--Unnamed_5
Genes (14): GABPA, KLF13, SMARCA4, ETV4, RAD21, E2F6, ELK4, ZNF91, SUZ12, NFYA, TAF1, ETV5, TBL1XR1, HCFC1

Column: jir-16-747.nxml--Unnamed_6
Genes (7): HCFC1, GABPA, MZF1, MYC, TFDP1, SMARCA4, EGR1

Column: jir-16-747.nxml--Unnamed_0
Genes (13): FUT2, FUT3, FUT7, POFUT1, FUT9, POFUT3, FUT4, FUT6, POFUT2, FUT8, FUT5, POFUT4, FUT1
